Gene lists read by software from the paper's tables and supplementary files (Rummagene). Names were converted to human gene symbols, whatever the organism studied; row order is not kept.

Genes (9): ENO1, EEF1A1, H3-3B, RPLP0, UGP2, NPM1, AXL, POMP, HSP90AA1
Column: cells-07-00055.nxml--Gene_Symbol
Caption: dataset, and checked the presence of the genes in both MDA-MB-231 and MCF-7 cells. **Table 1**  Genes detected commonly in MDA-MB-231 and7 MCF-7 cells. Libraries that had at least one gene with 200 reads were qualified for mapping using RefSeq IDs. The genes displayed in the table were detected both in the MDA-MB-231 and MCF-7 cellsUGP2RPLP0HSP90AA1ENO1EEF1A1AXLNPM1H3F3BPOMP

Paper: PMC6024992
